Paper: PMC6157878
Gene lists read by software from the paper's tables and supplementary files (Rummagene). Names were converted to human gene symbols, whatever the organism studied; row order is not kept.

Column: pone.0204583.s005.docx-0-Unnamed_0; pone.0204583.s007.docx-0-Unnamed_0; pone.0204583.s006.docx-0-Unnamed_0; pone.0204583.s003.docx-0-Unnamed_0; pone.0204583.s004.docx-0-Unnamed_0
Caption: Normalization of ALP gene expression in the ileum against the 18 reference genes.(DOCX)  Click here for additional data file
Genes (11): RPL32 RPL19 PPIA HSP90AB1 GAPDH B2M HMBS TBP HPRT1 ALDOA UBC

Column: pone.0204583.s001.docx-0-Genes
Caption: according to the melting curve analysis, and the sequences of the amplified DNA fragments (**S1 Table**)  Sequences of the PCR-amplified DNA fragments obtained using the primers designed for the reference and target genes.(DOCX)  Click here for additional data file
Genes (11): B2M TBP PPIA CANX RPL32 RPL19 HMBS HSP90AB1 UBC HPRT1 ALDOA

Column: pone.0204583.s002.docx-0-PW_day0
Caption: At different growth stages (**S2 Table**)  Stability of the reference genes at different growth stages of the gastrointestinal tract based on the BestKeeper analysis.(DOCX)  Click here for additional data file
Genes (8): UBC PPIA HMBS B2M RPL32 GAPDH RPL19 HPRT1

Column: pone.0204583.s002.docx-0-PW_day7
Genes (6): B2M HPRT1 TBP RPL32 RPL19 HMBS
